Paper: PMC6787028 (part 3 of 5)
Source: Rummagene, which extracts columns of genes from supplementary tables. Genes are given as human symbols even where the study used another organism, and not in the table's order.

Column: 41467_2019_12518_MOESM5_ESM.xlsx-CD14-gencode_v19_KNOWN
Caption: RNA m6A methylome of HEL cells revealed a total of 19,047 m6A peaks in 7**2**  Supplementary Data 2
Genes (850): ANTXR2, RGPD8, ZFP91, VCX3A, MGAT1, HES1, GNAL, KMT2E, IL16, RALGDS, SH2B3, FEM1C, UGT8, CLIP1, ZNF483, KDM6A, SLC25A18, HIRIP3, SNX22, KIR3DL1, PER1, NKAIN4, ZBTB18, TAMALIN, CSGALNACT2, RPL41, YTHDF2, LRP1, MSN, MAPK7, MCL1, ALDH1A2, ACTB, UPK3B, TNFRSF13B, H1-4, RASSF5, AHCTF1, RGPD6, LRRFIP1, OGDH, RRP12, PTAFR, TBC1D7, AGAP3, NFKBIA, TNK2, CDK11A, CEBPD, RBM15, CDC37, RANBP2, POMZP3, FGL2, BDKRB2, METTL9, MYT1, CANX, APOBR, NUCLEOLIN, MAP3K8, EFHD2, EP300, HNRNPH2, NCOR2, PIK3R5, PAX1, ETV3, USP17L24, OPHN1, IL1RN, VPS53, NRIP1, MED13, IL4R, USP17L20, RELT, SSH1, HERPUD1, TPM4, ATF4, IL17RA, SLC22A4, PHLDA1, TGFB1, UBXN1, ERICH1, WNK1, RP1L1, ATP2B1, USP17L5, PRNP, MAPK6, SLC35E2B, ANP32A, PAFAH2, REL, HRH4, FOSL2, ELF1, ZFP14, RBBP6, RNASET2, SON, TRIM44, NOD2, LPA, KMT2D, DUSP1, SNX18, ETS2, IRAK1, SRSF4, GRB2, PRKAR1A, NEDD9, CCR3, JAML, UBE2M, USB1, MDM4, CRYAB, FBXL4, NDUFA10, VCAN, TSC22D2, MAFF, NR4A1, SNRK, USP17L15, LSP1, KLF11, RGS1, EXO5, JOSD1, ZC3H18, GNA13, OTUD1, RPL36AL, FOXO3, FCAR, SRRM2, PIEZO1, KLF10, PLEKHM2, MCF2L2, N4BP1, EP400, ZBTB7A, TAGAP, MLF1, C1orf162, CD36, VSIR, RCSD1, B3GNT2, SELPLG, FCGR3A, PNP, PLCXD3, AHNAK, GNAI2, POU2AF1, JARID2, CD58, EIF3A, CSK, HOOK2, ARGLU1, USP17L21, KLF6, ATP2A2, NADK, GLUL, GPATCH3, OSCAR, PABPN1, MAFB, WHAMM, NF1, CYTH4, PPP4R3A, HRC, SLC25A6, KDM6B, MPEG1, EEF1D, JUN, TLR8, LPCAT1, ANKRD11, NR4A3, GOLGA6L2, PPIAL4A, ALOX5, TET2, HECA, ZFP36, RPA3, LCP1, BCL2A1, ORC4, TNFAIP2, SHISA9, JMJD6, FOXN3, CSNK1D, SP3, PDIA3, SLC25A37, VCY, PNPLA8, PFKFB3, PPP1R3B, TENT4B, KLF13, PRMT2IP, ABHD17A, TUBA1C, STK11, ADIPOR1, SH3TC1, NFAM1, ZBTB1, THBS1, KHNYN, ICAM1, USP17L25, IL10RA, SEMA6B, ANP32B, MUC2, RGPD1, HMGA1, PARP15, CST3, CCDC97, AKNA, BTG1, CLEC18A, ELF2, ASTN2, HNRNPA0, IRF2BPL, GOLGA6L4, CBFA2T2, EVI2A, NHERF1, SH3GL1, SPEN, RIN3, HMGB1, SOCS3, G0S2, STX11, RBM25, RRAD, MIDN, EIF3C, LAIR1, CHSY1, ASMTL, SLA, HAVCR2, ADPGK, SEC62, RAB11FIP1, PTPN12, ZDHHC7, TPM3, RBM23, EIF3L, CDKN1A, SBK1, ZFP36L1, LILRB3, USP17L18, KLHL3, TNFRSF14, RLIM, TNFRSF1B, AMZ1, CD44, RNF19B, PDE4B, CEBPB, BACH1, CHMP4C, DDX3X, SIGLEC16, PLIN2, SPI1, TRIR, SLC2A3, NPIPB5, GPATCH2L, OGFRL1, KANSL1, DSE, AP1B1, HCFC1, KDSR, PTPRD, FYN, NFIL3, DHRS4L2, HNRNPUL1, TLR2, RASGEF1B, PROX1, COTL1, PPIF, HNRNPU, FCN1, OSM, CIAO1, IER3, ARRB2, GUCD1, UBAP1, PNRC1, RAP2B, ANP32E, ARL4C, MARCKS, STK10, ATP2B4, TREM1, FOXD4L5, CTDNEP1, SLC16A3, EMILIN2, SH3BP2, DNTTIP2, ARL8A, FLOT1, DENND5A, GZF1, CD53, ITPRID2, ANAPC1, NINJ1, NR4A2, RGPD5, SIRPA, ARL17B, SULF2, TMEM91, WIPF3, PDIA4, KLF4, ARL10, GARRE1, HCAR1, CDA, CD14, TGIF1, ZXDC, HCK, RUNX1, THAP6, MUC12, ZSCAN4, MAPKAPK2, GNA12, LRRC59, EEF1A1, FIRRM, FUS, PALM3, FBXW7, CHMP4B, ARHGAP30, CD68, HIF1A, CC2D1B, PIM3, CXCR4, MORF4L1, P2RY2, MED13L, DONSON, ELK3, NBPF11, GOLGA6L9, ARIH1, GTPBP2, CHD2, NPIPB3, IQSEC1, HCLS1, RREB1, TG, NOL12, TIPE3, OXSR1, KCNQ1, PDX1, HSP90B1, AAK1, USP17L19, MAPK1IP1L, SARAF, ZNF345, ELL, TTYH3, UBL3, TSPYL1, QKI, CD48, SELL, ROBO1, HLA-DPA1, SLC7A5, USP36, ZNF197, RGPD2, FAM156A, ARID5A, IRS2, METRNL, PREX1, GBP4, CD83, PCBP1, CRACD, PGPEP1, CFLAR, ARSG, CDK4, SREK1, HLA-G, PRPF38B, MEFV, IFNGR1, CLN3, TRPV3, NOP53, EGR1, RPS24, MAP4K4, SF1, OS9, SUN2, FYB1, RPL36, TRMT6, GAB2, DYNC1H1, CCPG1, TUT7, CAPN2, ACIN1, RBMX, KCTD7, OLR1, NR3C1, NBPF20, GRK2, GOLGA8S, GOLGA6L1, MAB21L3, TMEM212, DDX6, SYNGR2, MOAP1, TSPAN7, SLC43A2, CCNL1, SERTAD1, SKIL, ZBTB7B, USP17L29, LCP2, MUC5AC, RYR1, GOLGA6L6, LILRB2, TP53TG3B, VEGFA, BRD7, TRIB1, HDGF, EGR3, TMEM170B, TKT, WAC, JDP2, EEPD1, PPIB, IL6R, ZNF101, ZNF609, TMEM127, AKAP17A, MC2R, VIM, MAP1S, SMIM14, CTSH, HNRNPUL2, SLC7A7, SSTR3, TLNRD1, GABARAPL1, KCNE3, GPR132, EMP3, DDIT3, EHBP1L1, HLA-B, BRD4, SLC3A2, SOD2, RAB20, HSPA5, CTNNBL1, EEF2, ZBTB47, TRIP12, CD300E, FAM107B, PPP1R15A, ZNF551, CHD9, CIMIP2A, RCC2, SGMS1, MID1IP1, FGD3, CD86, MUC6, YTHDF3, CDK12, SCD5, POM121, HMOX1, MXD1, SNN, PDP2, S1PR3, RPS17, USP17L27, SERTAD2, IFNGR2, IER2, HBEGF, MAP7D1, OGFR, ELMO1, ITPRIP, VDR, PRRC2C, SH3BP5, TUBA1A, PLXNB2, BHLHE40, PLEKHO1, C19orf38, NUCB1, FAM161B, LRRC37A2, IMPA2, DNM2, PRDM14, HNRNPF, C2orf69, HBP1, ILF3, PLAUR, HOOK3, JUND, SAFB, ZNF563, CAMSAP1, GPR84, REST, IRAK3, PLEKHO2, LRRC27, TAF15, FKBP8, KLF2, CHST15, TPT1, P2RY8, FMNL1, ADAR, EZR, HLA-DRB1, SLC2A14, SERP1, EAF1, ZNF331, IER5, KMT2C, TACC1, RPS9, NCOA2, ADCY7, JUNB, CD93, LITAF, RNF168, CALR, NLRP3, NIBAN2, AKAP13, MTMR3, LENG8, SLC31A2, MYD88, DOK3, SMAD7, NBPF10, CUX1, GNA15, ITGA5, ABCB9, TNRC18, RILPL2, NFKBIE, THEMIS2, SLC16A6, RGPD3, SCNN1A, MBD2, PHACTR1, MUC5B, CREBBP, NUFIP2, ITGAX, CAPNS1, AHR, NFIC, ZBTB43, FPR1, APP, UTP14C, GADD45B, EIF2D, SPACA6, KCTD12, PDE4D, THBD, MEGF9, F8, NUGGC, PGS1, USP17L17, RETN, HAPSTR1, HNRNPD, USP33, GPRIN3, USP17L28, SRPK2, ABCA12, KAT6A, ARF6, ZMIZ1, PDXDC1, ERP29, FBXL18, IL4I1, PRAMEF6, ACTG1, AURKAIP1, RGS2, MYH9, TMX4, ERCC1, CCR1, PURB, EIF3CL, ADCY1, AQP9, PTPN1, EHD1, SYK, LACTB, SKI, KATNAL1, TOM1, ANPEP, LRPAP1, JMJD1C, TCHH, ARHGAP45, CDH23, MPRIP, SRSF5, NOCT, ABCC9, ZNF316, USP17L13, FURIN, SUPT5H, TLE3, MAP2K3, ARHGDIA, CORO1A, SLC9D1, DBNL, ASAP1, RNF149, B3GNT5, ARIH2, PPP1R15B, FLT3LG, STK40, CSNK1G2, ZNF467, ACBD3, H1-10, PRKCSH, TNFAIP3, GATAD2A, CHRDL2, TYMP, TLR4, VCY1B, DEDD2, C16orf54, MUC3A, RPS2, RSL1D1, SUSD6, CDV3, PPP2CA, USP17L26, TNFRSF1A, PTTG1IP, SCO2, CLEC4E, RARA, TUBB4B, DUSP5, SHOC2, SRFBP1, MRFAP1, ID2, CKAP4, CTNNB1, BASP1, FOS, VCX3B, RASSF2, LONRF3, BCLAF1, FOSB, TOB1, CSRNP1, CCDC146, RPGR, BCL7B, RAB8A, TGFBR2, AP5B1, DRAP1, NCOA7, HLA-DPB1, METTL6, ODF2L, BTG2, YPEL5, CTSZ, PLEC, ZNF471, TACC3, ARL6IP4, CD55, ECE1, MRTFA, LYN, PPP1R18, TAPBP, SLC4A5, TINF2, IRF2BP2, GLIPR1L2, PPP1R9B, EIF2B5, CDC42EP3, MOB3A, DDX21, USP17L22, SHANK2, SOCS6, THADA, EWSR1, CPD, ACTN4, YTHDC1, DISC1, HNRNPL, FAM177A1, FAM9A, HERPUD2, PSEN1, CLINT1, TRIM46, FLNA, C12orf43, LPP, SPATA13, ZEB2, SRGN, PTDSS1, NOTCH2, TXNDC11, HNRNPM, MYO9B, ITGB2, RAC2, HFE, ZFAND5, PPP6R1, CFAP46, RNASE6, KLF3, SLC7A1, SIRPB1, DUSP6, GPR183, EVI2B, SLC10A3, C5orf58, BRD2, KIAA0930, CYTIP, RHOG, ARL4A, PLCB2, ETF1, C5AR1, TIPARP, MUC4, IL1R2, HNRNPC, PTPN18, SIK1, BLZF1, ELL2, TLCD4, EN2, UBAC2, AK2, SH3TC2, CNPY3

Column: 41467_2019_12518_MOESM8_ESM.xlsx-m6A_translational_down_callouts-GENE
Caption: We utilized ribosome profiling43,44, to analyze WTAP-dependent effects on mRNA translation. This analysis yielded 10**5**  Supplementary Data 5
Genes (199): AKT1S1, SMTN, HIC2, PABPN1, NOP53, ZNF598, BRPF1, AKAP8L, FBXW5, BRD7, CIZ1, KIF18B, OTUD3, SDHAF1, TET3, SURF6, PRKAB1, TYW1B, PHPT1, DDX39A, FGFR3, UCK1, SCRIB, ARFGAP1, MAPKAPK2, PHLPP1, PABPC4, C21orf58, SETDB2, UBE2V1, SNRNP25, CLASRP, MTA1, BAG6, PURA, NAIP, DUS1L, CXXC1, RBM3, CSNK1E, GRAMD4, CNTRL, EXOSC6, LUC7L3, HDGFL2, ZNF124, AXIN1, ZWINT, ZNF112, PDZD8, SACK1A, SPC24, MBD3, CCDC85C, ATXN7L2, KDM6B, MAN2A2, MZT2B, PROCA1, RDH13, ATXN7L3, MTF1, KIF3B, CRCP, TRAK1, PABPC1, RPS15, FAN1, ZNF83, FAM171A1, CDC42BPB, GFOD1, KIAA0232, DRAP1, SPTB, TNRC6A, TTL, C1orf35, ANKRD11, HDLBP, PITPNM2, TATDN2, MPRIP, KMT2D, NR4A1, ZBTB7A, ZNF850, MEGF8, MLLT1, TIGD1, ADCY3, PLEKHA7, ATG4D, TCF3, CSNK1G2, PPP1R9B, BLTP1, ZCCHC2, CELSR2, SZRD1, EIF4B, CACNA2D4, MEX3D, STK40, CAMKK1, MYL4, TRMT61A, C1orf52, FBXW7, STK11, MAP3K11, RPS10, SOCS4, RPL8, MRGBP, MTSS2, PHETA1, CYB5R5, ABHD11, BOD1, TPM2, CAMSAP1, MID1, YBX1, AKT1, NOD1, KRT18, NIN, ZMAT5, RTL8C, METAP1D, TIMM10B, EFCAB14, MLXIP, TADA2B, ZBED3, CHERP, GADD45B, PPAN, CDCA4, SETD1B, DIPK1B, RPS19, MCL1, SETD5, C11orf21, ZDHHC3, MARVELD1, MKNK2, IRAK1, CHMP1A, MYH9, PDE4A, HOXB3, AGAP1, SLC24A1, MARK4, SKI, PTMS, KRT8, ZNF33B, EEF2, RAB44, FZD5, KIF3C, KIAA1191, MICAL2, ARL16, RAB11FIP3, SOX12, COL18A1, RPL3, TESK1, FEM1A, EEF1D, GPR63, RPS11, SETD1A, ZSCAN12, HIPK2, ANAPC15, DZIP1, POLR3E, SFPQ, CCDC124, PMM2, WDR5B, TMEM201, RRS1, ATXN7L3B, NIP7, PLXND1, ZNF875, PMF1, LMNB2, DYNLRB1, PIEZO1, SSH1, SMARCA4

Column: 41467_2019_12518_MOESM11_ESM.xlsx-CRISPR_screen_retest_sgRNA-Gene
Caption: at 16 °C. All sgRNA and shRNA sequences can be found in Supplementary Data **8**  Supplementary Data 8
Genes (43): ELP3, STRBP, WTAP, HSPA4L, FNDC10, RBM14-RBM4, JAK2, MYLK2, TAL2, ST3GAL2, ARID1A, GNE, KCTD5, TBL1X, GATA1, SIRT7, C1GALT1, LMO2, METTL14, COP1, YTHDF2, PLSCR1, ARFRP1, TYMP, GYPA, CMAS, METTL3, MPL, SMARCB1, NANS, CFAP68, BSG, DUSP12, C1GALT1C1, SLC35A1, ARID3B, GFI1B, DNTTIP1, LDB1, SYS1, RREB1, FYB1, ELP1

Column: 41467_2019_12518_MOESM11_ESM.xlsx-Ribsome_profiling_retest_sgRNAs-Gene
Caption: at 16 °C. All sgRNA and shRNA sequences can be found in Supplementary Data **8**  Supplementary Data 8
Genes (45): SURF6, SAP30L, ZBTB7A, MAPKAPK2, SETD5, SOX12, SETD1B, EIF4B, PRKAB1, TPI1, MKNK2, RPL28, ZDHHC3, KDM6B, MCL1, GRAMD4, DDX39A, MRGBP, PURA, FGFR3, HIPK2, BRD7, MAP3K11, PHF19, KIAA1191, PABPC4, SACK1A, AKT1, BEX2, RBM3, EIF4H, SOCS3, TADA2B, MBD3, STK40, TCF3, PIH1D1, PABPC1, EEF1D, PIK3R2, CXXC1, YBX1, TET3, BRPF1, SKI

Column: 41467_2019_12518_MOESM11_ESM.xlsx-Luciferase_reporter_mut_m6A-Gene
Caption: at 16 °C. All sgRNA and shRNA sequences can be found in Supplementary Data **8**  Supplementary Data 8
Genes (6): BRD7, PABPC4, PABPC1, STK40, CXXC1, TADA2B

Column: 41467_2019_12518_MOESM9_ESM.xlsx-WTAP_KO-SYMBOL
Caption: We also found that a significant number of these genes lose H3K4me3 peaks after m**6**  Supplementary Data 6
Genes (1082): UFL1, ALKBH6, PPME1, ZPR1, MED8, MED1, M6PR, CENPP, SLAIN2, DPAGT1, EPS15, TRAPPC6A, IRF3, DLG1, RSPH3, CCDC77, WSB1, SETD5, OSTC, SLC27A2, RAB33B, UBASH3B, VPS11, ATP5PO, OPTN, RAF1, RXRB, USP49, MSL2, LRRFIP2, TP53INP2, SARS2, PDGFC, KMT2A, IGF2BP2, ANKRD42, RIPOR3, GABPA, PSMD12, BTN2A2, RLN1, CHAC2, RAB5IF, HMGN1, IKBKB, IGFBP5, SMARCA5, LETM2, ATP5MG, PNISR, NRIP1, FBXO8, COX11, NAA16, EIF6, TUBB, SNTA1, NUDT5, CCDC47, PDE8A, LINS1, GPATCH11, CROCC, SUFU, ANP32A, PHF20, SART1, PLEK, LRTOMT, TCF12, CTH, RBM12, DHDDS, ODF2L, C16orf46, RCBTB2, XPO4, PEX12, BLOC1S3, PRPF31, POC1A, LSM1, UHRF2, ZNF638, PPP2R1B, NRGN, DCLRE1C, PROSER1, PPP1R9B, ZNF749, RPF1, LRRC2, UTP23, MLLT3, TGIF2, ACTR1A, LRRCC1, PGM2L1, DOCK5, SLC29A1, CWC27, SINHCAF, DCAF12, ZNF808, CDC40, MAN1A1, THBS1, LMO4, ING1, CUL5, SLC35F2, PRIM2, ITSN1, AFG2B, PIK3R3, PSMD3, ETHE1, RALY, LTN1, TMEM129, PEX5, SPRED1, SKIDA1, MAP3K11, POLR2H, TFDP2, OGA, NCAPD2, DUSP11, RCC1, EXO5, MAP3K7CL, PARP11, IGF1R, PICALM, SPICE1, MOCS3, ATM, SQLE, TMEM217, MCFD2, CCT4, TRIT1, MYC, ADAM17, ATP5IF1, MED24, RPL10A, ESAM, DNAJC4, SOS1, DDX42, RPUSD2, SIN3A, ZNF224, ZNF383, SC5D, CCDC14, SLFN5, ASXL1, DPY19L4, ZCWPW2, YME1L1, LTA4H, CREB3L4, MRPL39, GSS, ACAD8, BTN2A1, DPH5, NBAS, MRPL2, ORC1, UGP2, NCAPD3, ZNF260, RBM5, RAMAC, CCT7, SIK2, OTUB1, CDC27, H3C7, SEC22C, STK38, CRYZL1, TBPL1, NUP58, SPATC1L, CDKN2D, SHOX2, PPP1R11, USP2, ARID3A, HMBS, MIX23, MRPS18A, EIF1AD, ZNF322, PSMG1, MPHOSPH10, GPSM3, RING1, TEFM, KLHL6, HAUS6, ZKSCAN3, ZNF416, OTUD6B, POMP, HOXB5, DUSP19, PARP4, MED28, AAR2, GTF2F1, SESN3, C12orf60, TMA7, EIF3K, TMEM106A, PRDX5, ZNF184, LYPD3, CEBPZ, TIMMDC1, RNF181, SEC23B, TMEM242, FTSJ3, RNF8, LRRC37A3, ANK1, UBXN7, PEX6, BEND6, SLC35A5, ZNF436, SESN1, C2, FGFR1OP2, CD69, POP4, GBF1, NMNAT1, ETV7, ITPR1, FPGT, RABGGTB, MORC3, ABI1, CDK12, SLC2A3, ZNF615, GPR155, RALGAPB, ZNF816-ZNF321P, ZNF221, ACAA1, FBXL15, NARS2, PUS10, PNPLA6, KDM4A, STX11, ARPC4, PCGF1, H3C8, SLC36A4, HYOU1, ZNF567, DGUOK, DAXX, RBM12B, H4C8, CDK8, MRPS23, IFT57, ENY2, FOCAD, EEF1A1, FKBP14, SP2, MANSC1, SERPINI1, CPAP, HIPK1, BTBD3, NFATC3, HNRNPLL, ACOX1, LASP1, GOSR2, RFFL, U2AF1L4, BAG2, NUFIP1, AGPAT1, GGCX, MRPL45, ISG15, CLHC1, MPI, SKA3, ZNF544, LUC7L3, ZNF804A, TMA16, UBE4B, HINFP, GNB4, RNF11, MRE11, MED17, TMEM64, CNOT4, BCL2L1, TTC31, TRPC4AP, NBN, DMAC1, NCBP1, ZNF512, KIAA0319L, ARL3, ZNF530, PIGU, PPFIBP1, HEY2, HNRNPA1L2, MPZL3, P4HB, AKAP13, ARID1A, CD2AP, AP4E1, ERBIN, PXMP4, SRPK1, MESD, CCDC18, ZNF639, ZDHHC20, TMEM123, HEG1, PPP1R13L, CSTB, NDUFC1, TRAF3IP2, DLAT, TUBE1, UTP14C, CILK1, FZD6, TBC1D17, GLRX, PAFAH1B2, GLYCTK, PHLDB1, LIPC, ORC3, SERBP1, NUDT21, BRPF1, FZD2, LRRK1, MND1, PHF12, ZMPSTE24, ENTPD6, PHB1, GCLM, AHCY, CYB5R4, REL, GJA3, ZNF264, IFT52, SIRAL1, FUZ, AFG1L, TMEM192, DNAJB4, ANKHD1, WDR12, ABHD5, INO80, USP8, AKIRIN2, LAPTM4A, BBX, ERF, ALKBH7, FBXO30, RPS18, SERPINH1, NSUN4, DYNLT2, TNIK, CEP97, FKBPL, APOLD1, LTV1, HSPA13, SMC4, TRMT10C, DNAJC3, ZNF660, MAD2L1, ZNF846, ERCC1, RAD54B, SNRPC, TMEM69, ZSCAN12, CWC15, TTC7A, IGF2BP1, MRPL58, INTS13, DSE, RIOK2, GMPR2, CLIC1, STAG1, QRICH1, HLA-DRA, GRK4, LCA5, MAP3K8, ZKSCAN4, TPX2, CMTM6, RNF220, EED, COMMD3, NDUFAF3, TIGD4, RPL7L1, POLR1A, GYPE, TRIM25, TRERF1, FANCE, ZNF426, TM9SF4, CENATAC, MEIG1, YIPF4, HIKESHI, STRADA, CAAP1, MCM3, PDE3A, DFFB, LNP1, SPECC1, FAU, CNRIP1, SAP18, YBX3, MRFAP1L1, SRSF3, RNFT1, MRPL22, EFCAB5, POLQ, ZBTB44, ZNF565, HOXB7, ATP6V1H, IPO13, MRPL4, NDUFB6, ZNF691, APBB1IP, ERBB2, RAB10, COMMD7, CCDC167, CBY1, TIA1, TMEM43, MLLT10, ZNF780A, DIP2A, SLC4A1AP, EID1, NECAP1, WDR73, TM2D1, GSK3A, ZBTB22, ZNF230, SUGT1, PELI1, RPS27L, FYRD1, DPF3, CCDC15, C2CD2L, STIL, LYN, BKGD, B3GNT2, PPP2R5D, SYNJ1, RANBP6, RPS5, ZNF790, TGS1, EIF3L, DDOST, PYM1, SDCBP, NIPAL3, SMARCAL1, RPLP1, CIRSR, GLMN, COPS5, ZFAND3, INTS9, CDCA3, GPATCH1, HIGD2B, CAPNS1, THAP8, EIF2AK4, DNAAF9, ZNF845, SMARCC1, DCPS, ATP6V1A, ISY1-RAB43, H1-3, PSMB1, ALKBH8, NECTIN2, BTN3A2, TTC3, H2AX, NDUFB5, PML, SRP68, ITCH, LPCAT3, TTC23, PURG, BAMBI, DYRK1A, EXOSC4, PBXIP1, ERGIC2, NRROS, LSM10, RPF2, MON1A, RPRD1B, IFNAR1, TOMM6, RAB4B, TIAM1, KCNK5, GBP3, NBPF10, DNTTIP2, GLCE, RPL21, LEO1, DERL1, HLA-DPB1, PPM1D, ANKS1A, ARMC8, CIB1, ZNF628, GET1, GTF2H4, ZNF526, KDM2A, CHRNA5, HTRA2, TMEM59, ZNF619, PPP3R1, SSX2IP, VPS50, RAB23, TPP2, EAF2, ERMP1, ALMS1, ZNF461, UBL5, TCEA1, MBOAT2, SCAND1, UFC1, RFC4, ORMDL2, PKIB, SAMSN1, MCRS1, ADAM9, GORAB, LURAP1L, GTF3C2, ZNF614, TMEM184C, VPS8, UBP1, CA13, ROCK2, LIAS, CNTLN, NUP85, ATP2C1, RFX3, C8orf76, ZNF226, ZHX1-C8orf76, PIN1, H2BC9, TMED5, PCYT1A, MTIF3, SUPT6H, RLN2, SLAIN1, NUDCD1, ENPP4, ZNF345, POLR3GL, ATRAID, SRPRA, RPL19, RPS6, TSPYL4, ARRDC3, PRPSAP1, ARCN1, ZNF540, ZNF780B, ZSCAN16, TOP1, KNL1, CBR3, RBM39, TCAF2, ZBTB9, STAU1, TP53RK, SH3GLB1, MRPL11, PPM1B, ATL2, MAP3K5, PARP14, ARL17A, MGAT2, ADGRF3, BRK1, TAPBP, LSS, CFAP68, PUS3, AURKA, HBS1L, AFTPH, ZNF202, APEX1, RPL41, CHORDC1, RHAG, PINK1, RNF6, FOXN2, HAUS2, OPA3, ZSCAN2, USP3, TAF2, IBTK, RSRP1, CEP85, AVEN, ISL2, DECR1, SLC17A5, ZNF560, UNC5CL, BTN3A3, BYSL, POFUT3, RNF139, LMLN, AK9, ZNF850, NR4A3, CFAP61, ABRACL, NSD3, TBCC, SETDB2, NSUN6, PPP1R2, TOP2A, ZNF207, NDUFA9, DNMT3B, MMUT, TASP1, CFAP206, SNRPG, CFAP36, IVD, MANEA, DCAF7, MED13, EDC3, RBM7, ACTL10, GTF2H5, CEP19, ARHGEF12, MECOM, DAAM1, RPL4, CBFA2T2, YBX1, MAPK14, SHARPIN, CIP2A, SNRPA1, MSANTD2, DDIAS, CTDSPL2, ACBD5, EYA3, CSNK2B, DLL4, UTP20, DENND4C, HEATR6, MRPL1, RIDA, PPIH, WDR4, IFT25, ETS2, DNAJC13, CEP57, RNF13, PIH1D1, MAML3, PLRG1, ATP6V1C1, MTSS1, ZDHHC21, MCM3AP, CBL, MRPL21, SMIM14, BRD2, TRIM39, AMD1, RPL14, GPBP1L1, XPO1, ICAM5, DCP1A, SACM1L, NFRKB, HS2ST1, HEXIM2, ARIH1, MTDH, TSC22D2, UBR1, GANC, PHIP, TGOLN2, APLF, KCTD20, ROMO1, NDUFS8, NCOA7, SLC33A1, RNF31, CNPY4, PIGS, LRCH1, BLTP3A, DNAJC28, NAPB, HADHA, ZNF225, POLR1C, EFTUD2, HEMK2, KBTBD3, HYCC2, MCTP2, RNF217, DCUN1D5, H2BC11, PFDN6, SPMIP2, NEK1, RGS9BP, WDR5B, KIAA1586, ZNF180, CUTA, ITPRIP, RNF103, GBP1, PCLAF, VPS13B, USP16, TMEM126B, COX6B1, NBPF1, NOL11, ZNF284, C19orf47, TAPBPL, ZNF223, TRAPPC2B, MED25, RAVER1, PNRC2, ATG4C, PNRC1, REPS1, ATP5MC1, AIRIM, SERP1, TMEM126A, NBR1, SELENOW, ZNF684, RWDD2B, PDXDC1, SCAMP2, KIF2C, ERAL1, ACO1, NCOA2, PDRG1, HMGB1, SKA2, RNF121, C11orf65, TRDMT1, FBXL12, SCAF4, PLPP6, EXPH5, MTPAP, CPXM1, USP38, PCSK4, HTR2A, TMUB2, SMG8, IFNAR2, H2BC12, TTC32, ACER2, PRMT2, QRSL1, TUSC1, HEMK1, DUT, EIF2B5, CEP57L1, EDEM2, UBL3, H3C11, PPRC1, AK2, TAP2, VIRMA, CDADC1, UBR2, WDFY2, C1D, RTN3, RPL7, HSPA8, GBP4, ACTR2, TEX2, BTN3A1, MYCBP, ABT1, PIM1, SLC12A6, COPG1, USP48, LCA5L, PLEKHF2, EIF3A, WASF1, PIGP, STRAP, RRAS, RPL30, PCF11, CLDND1, GTF2B, PIF1, NFE2L1, PGM2, CEP250, FKBP5, TMEM91, USF3, TSLIG1, RHOT1, PAXBP1, STT3A, ACTR5, POLR2K, ZNF569, NEK4, TBP, ZKSCAN8, FAM228B, MTRF1, ZNF76, MTFR1, SDF2, SELENOF, EMSY, ECHDC1, TXNDC12, USPL1, PSMC6, PIK3R4, CCDC88A, PKNOX1, ELOC, PTTG1IP, S100PBP, ATP5PF, STX16, SRF, KIF16B, LRRC1, BTG3, ETS1, PPP2R5A, ACADM, RACK1, UQCRB, AKR1A1, STXBP5, PRPF6, ARHGDIB, NUS1, STAM, LRBA, EIF3H, CCDC82, PDCD10, LRRC40, SLC10A7, SNAPC3, HOXB4, THRAP3, MCOLN2, UQCRH, SETD4, MEIS1, MRPS18B, PIK3CA, TAF11, RIGI, SPA17, GTPBP8, AASDHPPT, PLAG1, ZNF175, OTUD4, PPP1R12C, H2AC15, GOSR1, SLCO3A1, ATAD2, ARHGAP11A, PIGF, DBR1, OSR2, NEU1, SNRPA, DSN1, SPATA6L, PHC1, SLX9, PLXDC2, GALK2, PI4KB, IFT80, RNF26, RUNX1T1, XRN1, GPATCH3, MACO1, ZNF562, KLHL21, PCNP, PSMB3, GLB1, UBE4A, ZNF302, PPP4R3B, FEN1, PPIL4, MED21, MAN1A2, CEP85L, FLI1, FANCI, CCDC32, SNAPC2, TMEM50A, ERGIC3, SENP6, NDUFS5, PCNT, PFDN1, ZNF668, NFYA, GPANK1, FAM161A, BCAT1, WDCP, PLGRKT, GABARAPL2, KLHL5, MBNL2, SLFN12, DEPDC1, ELF1, NCLN, NUDT3, MANF, GMCL1, RFC3, ABCF1, LRRC57, GAB1, SAP30, TTBK2, SIGLEC11, C2CD3, TRPC1, SIAH2, FOXP4, FOXRED1, CDV3, SEC63, MRPL57, FAM162A, CFAP418, RWDD1, FUT1, NKIRAS2, LRRC8B, SPPL2A, HMGN4, GGA3, WHAMM, SENP8, ABCA7, MRPS28, PRORP, RAB30, SOD2

Column: 41467_2019_12518_MOESM9_ESM.xlsx-METTL14_KO-SYMBOL
Caption: We also found that a significant number of these genes lose H3K4me3 peaks after m**6**  Supplementary Data 6
Genes (1397): ASF1A, LMO4, MICOS13, FZD3, COQ5, TMEM123, IVD, RPL19, POLH, GNB4, PDE8A, BNIP2, SART3, ARHGEF12, SERTAD1, PIF1, MAP3K7CL, NUDT21, RINT1, ZNF557, JUN, ILRUN, ZNF544, NELFA, YIPF4, IFT80, TCAF2, EIF3L, CEP97, CTDNEP1, AFF1, RPS6KB2, MDH1, USP5, GOLPH3L, PRDX5, PGD, COX7A2L, ATP6V1C1, FOXP4, USP6NL, IMPA1, SESN1, AUP1, TIA1, VPS18, NCLN, MAEA, ABHD5, CCT6B, IFNAR2, IGFLR1, OIP5, ADAM9, SLC1A4, SNRPB, RAB3A, ERMP1, KIAA0319L, SENP6, DNAJC13, GSS, DZIP1, SLAIN2, TMEM59, DNMT3B, HOXB7, GOSR1, INO80, MSANTD2, AVEN, ARL5B, RIOK2, ENPP4, RNF7, TUBA1B, SC5D, MND1, KCTD20, DMAC1, YME1L1, PRMT1, DIXDC1, FKBP3, BCAT1, KCTD2, NDUFAF1, CPD, APBB1IP, MFN1, PPM1K, BPGM, DCP1A, IFNAR1, WSB1, LSS, ZNF226, GPSM3, NDC1, ENY2, KIF16B, DNAJC4, FGFR1OP2, FILIP1L, GALK2, HNRNPUL1, PPP1R12C, DNAAF9, ATG2A, USP8, ZBTB44, PHLDB1, PTRH2, LRTOMT, ARHGAP31, WDR4, LUC7L3, MYBL1, FBXO43, CRLS1, SPC24, PGM2L1, CTDSPL2, MANEA, BLOC1S3, FYRD1, TPP2, GTF2H5, UTP6, MSI2, DUSP19, ITCH, LMAN2, PURG, NSMAF, TLK1, C2CD2L, CSNK2A1, PIGB, ZNF165, MRFAP1L1, SCAF4, SKIC2, TJAP1, GTF2B, NMNAT1, FBXO30, PNPLA6, ACO1, APLF, SETDB2, APOM, THAP8, GRK4, NFKBID, ZNF615, TMEM91, RNF26, PFDN1, AHCY, RUBCN, TTBK2, LRRC41, USP49, PRCP, HNRNPA1L2, CFAP206, UQCRB, TMEM109, GLO1, SINHCAF, RLN2, FEN1, PIK3R4, ZNF329, MEIS2, FOXRED1, MAP2K5, DUSP11, CDC40, SPICE1, HMBS, NAPB, NFRKB, BLOC1S6, CBY1, SOS1, RGS9BP, MCM3, UBASH3B, CIRSR, MECOM, SLC35F2, ALMS1, PEX6, MAU2, CFAP418, TMEM242, ABI1, TMEM68, RHOT1, TTC32, POLR3F, BTN3A3, TEPSIN, ATP6V0B, SEC22C, CENPP, H4C8, MED28, ZC3H12C, HEG1, FKBP14, NUFIP2, ARID1A, NSD3, HSPA1B, TICRR, ETHE1, IFT52, SF3B5, CNTLN, REL, FBXL12, EMSY, CEP250, STIL, CEP85, POLR2H, DFFB, MRPS18A, RAVER1, PATL2, DRC9, SLC12A6, ZBTB9, NOL6, PPP1R13L, HELB, LEPROTL1, ACAD8, SERTAD2, EPS15, ARGLU1, CWC27, AGO3, DSTN, FUCA1, SNRPC, TUBB, MRPS21, PCF11, UBE2D3, LCA5, SLC17A5, AMD1, ROCK2, KPNA2, ZNF76, MTERF3, SNX14, UBXN7, STAM, CEP85L, TLE3, PTTG1IP, LASP1, ROMO1, H3C11, H1-3, WDCP, NBPF10, WRAP53, PSMA5, ADGRF3, PUM1, ELMO2, POMK, SMARCE1, SF3B2, TRPC4AP, CEP120, CEP68, MORC3, DIP2A, GET1, HLA-A, C1D, H1-2, QPCTL, HOXB5, ACTL10, IRF2BP1, DEPDC1, TSACC, AKAP8, SLC35B1, CDC5L, MTBP, MAN1A2, ZNF540, PUS10, C12orf60, RUNX1, CROCC, RBM12B, LEO1, RACK1, FAM168A, ZNF471, KBTBD3, TAP2, UBP1, LSM10, SRF, EID1, MTFR1, NDUFS5, MCOLN2, LRRCC1, HAUS6, EVA1C, CCDC167, QRSL1, ZNF446, TRAPPC10, ETS1, ARHGAP33, HELQ, OPA3, SELENOF, SLC4A1AP, NUP58, TMEM230, SCAMP2, RPL30, SOX12, MRPL4, ZNF224, RPL35, PTTG1, ZNF846, LTA4H, ZNF302, RFX3, NCAPD3, ASXL2, CBFA2T2, SKIDA1, UGP2, POLR1B, MAN1A1, LCLAT1, HEMK1, NHLRC3, ARID3A, SMARCC1, LSG1, TSEN34, SH3GLB1, HYOU1, NCOA2, NUDT4, ZNF780B, TRAF3IP2, PICALM, ZNF433, SDF2, MDN1, MCRS1, GBP4, UQCRC2, PARP14, BAMBI, DCTN2, SAP18, MTF2, ZDHHC20, PIGL, ZNF780A, RPS21, ITSN1, MAP3K11, PPM1B, DNAJC14, YIPF3, RBM7, FRS3, CLPX, FBXL15, AKIRIN2, ZNF221, M6PR, TRERF1, ING1, TP53RK, SPAG4, PTPN9, GMEB1, METTL6, FAU, MACO1, USPL1, CCDC82, ACTR1A, PHIP, TSC22D2, PCLAF, MYC, FOCAD, CNPY3, EML4, TRAPPC11, OGA, CHSY1, RNGTT, RBM27, MPZL3, DNAJC24, YBX1, SPCS1, SLFN12, FBXO8, TTC7A, ICAM4, LNP1, ITGB3BP, LCA5L, NFE2L1, MTRF1, RPL37A, TTC3, ELF1, DAXX, ZNF850, DNAJC2, MORN2, PPIH, TCP11L2, ANAPC15, GTF3C5, WDR73, ZNF530, LIPC, GBP3, RNF13, C21orf91, CCDC88A, MRPS18B, HACL2, ETV1, CS, TSPYL4, DBR1, RDH10, TUSC1, TCEA1, SUFU, NUP85, ZNF345, SLC35A5, ACBD5, MRE11, AFG2B, SIN3A, BTBD3, RALGAPB, DLAT, ITPRIP, ERGIC3, PDE3A, GMCL1, DR1, NECTIN2, TOB1, NBPF3, LIAS, NIPAL2, KCNK5, ACER2, CDK12, TPX2, ALG3, ORC3, ZNF383, DDA1, KBTBD6, MAPK14, PINK1, CEP57L1, SMC2, ZC3H10, CCDC32, GLRX, PRPSAP1, ETS2, RPS27L, ZNRD2, SDR39U1, CSNK1G1, DNAJC17, CEP70, DDX6, SNRPA, HS2ST1, ZFAND3, ARCN1, HMGB2, SPR, AIRIM, ZSCAN22, ZNF607, ERGIC2, ZNF619, EIF2A, HBS1L, ARMC1, ZNF322, GJA3, SHOX2, GPANK1, TOGARAM1, DDX42, ATRAID, ZNF202, USP16, CPXM1, RPF1, IRAK4, H2AC15, KNL1, SLC24A3, C2CD3, PEX12, NSUN4, BMI1, MPHOSPH10, HMGN1, EIF2B5, VDAC3, GGA3, ZNF235, PRORP, DPY19L4, PARP15, STX11, FKBP5, APMAP, MSH2, ERCC5, NBAS, CLHC1, PCMT1, UBA5, ZKSCAN4, SAMD13, USP35, RLN1, ARHGAP11A, USP33, ERAL1, BIRC3, CHORDC1, NUDCD1, MAP3K8, PIGF, KPNA5, SULT1A4, VPS50, VPS11, ZSCAN2, SLFN11, RRAGD, CIB1, PNRC1, GGCX, HDGFL2, ZNF582, CEBPZ, RPS6, SAP30BP, MAP3K5, RSRP1, DUT, AGPAT4, INPPL1, SPATC1L, RPN2, KAT5, ECHDC1, ST3GAL4, GPR155, BTN3A1, HYCC2, PDSS1, SERPINH1, ANKRD42, ZNF763, PRPF31, ERH, CDK8, LETM2, WBP2, ZNF660, NECAP1, FASTKD1, ZMPSTE24, TUBG1, PHACTR4, CTH, BLM, RPL7L1, AK9, NUDT9, ZNF749, FAM32A, C8orf44-SGK3, DLL4, RASSF3, ITPR1, IPO13, TNFAIP1, YEATS2, ZNF473, ATP5MG, PDRG1, BLTP3A, NDUFB5, PPRC1, CIP2A, PGM2, ARL13B, TUBGCP4, TMEM160, SQLE, DYRK1A, PSMA3, LRCH1, EIF1AD, IMMP1L, HEY2, STT3A, TMEM184C, SMARCA5, DGUOK, H3C8, CAAP1, ABT1, BCL2L1, SEC23B, RAD54B, RXRB, FARSB, NPAT, PLEK, SPECC1, ZHX2, RNF31, DECR1, RPS12, PTS, PRIM2, DCTN4, FNDC3B, TAX1BP1, SF3A3, ZNF461, INTS9, SLC33A1, NUDT5, ACAA1, FGF9, PIH1D2, LURAP1L, GBP1, EDC3, ATG16L2, C1orf159, SDCBP, GOLIM4, SUGT1, UBL3, COX5A, MAP3K4, MRPL18, DAAM1, HIKESHI, NFATC3, LTN1, STAU1, OPTN, ZNF284, HLA-DPB1, SETD4, XRRA1, LRRFIP2, ELOVL5, LCMT1, PLGRKT, ADAM17, GTF3C2, HMG20A, RPLP1, USP24, IGF1R, P3H4, NDUFB6, TUBE1, STAG1, SERP1, ZNF623, PAN3, NIPAL3, THAP9, PIK3R3, NEU3, SART1, LRRC49, HELZ, NARS2, RPRD1B, OARD1, BTN3A2, NDUFS8, PFDN6, TMEM67, TXNDC12, PDE7A, POLB, SIAH2, EAF2, TBCC, CCND3, NOTCH2, ZBED5, XPO1, HIGD2A, DCPS, HTR2A, MAT2B, IK, UTP23, IQCH, PTEN, ATP5MC1, TFDP2, PIGS, NBR1, ABCC10, NBN, POLR3C, MLLT3, PIM1, PIGK, ALG11, TM9SF4, RIPK2, SP2, KLHDC3, TOMM6, UVRAG, ATP1B3, OSTC, TEFM, UTP20, ACTR2, RPS5, EIF6, MON1A, BORCS7, KIF2C, STX16, HIPK1, BAZ2A, PYM1, SENP8, SLC26A6, SLCO3A1, LRRC40, ATM, COMMD6, PLAG1, LTV1, DCAF7, KLHL21, ANP32A, LPCAT4, MED13, COX5B, C2, ATAD2, KATNAL1, PCNA, ACOX1, TMEM126A, ID1, ITPA, PROSER3, CFAP61, RPL14, SNRPG, DPF3, CCDC90B, BKGD, ATP5PF, H1-5, SYDE2, GANC, GTF2H4, RAMAC, MIX23, KLHL6, WDR83OS, GLYCTK, SLFN5, C19orf47, LRRC28, ABCF1, LEPROT, PCBP2, SLAIN1, SIRAL1, TMEM186, CCDC18, FOSB, MTO1, TGOLN2, UBR1, SNRPA1, DPP3, H2AX, ZBTB26, MCFD2, BCAS3, RNF6, RPL28, C5orf34, TRMT6, IL18, GET3, MED8, TBC1D17, GMPR2, RNF11, PKIB, HLA-DRA, GOSR2, MCM3AP, XPO4, ZNHIT6, AP1M1, FIZ1, LMBR1L, CIAO2A, CFAP36, TMEM234, TRIT1, SMARCAL1, HNRNPLL, IRF3, DERL1, RAB10, INTS4, CSPP1, TP53INP2, GTF2F1, ZNF684, PLD6, SRSF3, WDFY2, COMMD3, EEF1A1, EXPH5, ZNF804A, PPP2R3C, AP4E1, PSMG1, ADGRL1, ZNF587B, TM2D2, PXMP4, ORC1, ORMDL2, MPI, CHEK1, UACA, ATF6B, RSL24D1, ATP5IF1, KCMF1, STK38, AZIN1, SUCO, GPBP1L1, NUP205, NR6A1, MPHOSPH9, NCOA7, SLMAP, BYSL, CREB3L4, ZW10, MRPL46, SPPL2A, MDC1, ZNF668, PML, WDR5B, RAB23, CMTM6, BRD2, TTC9C, GSK3A, CYB5R4, HES7, SPMIP2, UBL5, TAPBP, ARIH1, LIN28B, TASP1, DTD2, SESN3, IFT46, TRAPPC2B, SOD2, POMP, ADRM1, ERF, TAF15, TBPL1, RUNX1T1, DSTYK, BEND6, ZNF691, ZNF180, STXBP5, NFKBIE, LINS1, WDR27, TAF2, PHF12, SMG8, PLPP6, ISY1-RAB43, BBX, GLB1, MLLT10, SRP68, TXNL4B, MRPL39, KIFC1, ZKSCAN3, ARHGDIB, RNF103, CEP44, SOCS5, CEP57, TUBA1A, ZNF526, PSMC5, USP25, CD2AP, SYF2, MIER1, CHCHD6, ELOC, NCALD, ZNF543, SHARPIN, TIMM8B, CBR3, TIMELESS, PSMB1, ZNF223, ODF2L, TNIK, FLOT1, PPP2R5A, SPAST, ZSCAN16, ZNF790, LIN37, RRAS, CNRIP1, SSH2, EBAG9, ZNF845, REXO2, PPFIBP1, LETMD1, PIGU, MPHOSPH8, PLEKHA8, SPA17, PCGF1, FAM228B, XRCC1, PSMD3, MICB, HSPA8, MINDY2, LSM1, PSMB3, DCAF13, KLHL24, TIMMDC1, RAF1, COPG1, PHF20, FKBPL, ZNF772, BTN2A1, PI4KB, ZHX1, NBPF1, COMMD5, PCNX3, CFL1, ZNF614, STK35, DNAJC28, DDIAS, RNF41, NCAPG, CCT7, PHB1, RANBP6, RFFL, KLHL5, STAT5B, TIAL1, ZNF562, ETV6, PNRC2, ABHD16A, LRRC1, IGF2BP2, SRSF6, ZNF45, TIAM1, PRPF6, ZNF628, RPS9, DDOST, RWDD2B, AP3S2, PUS3, ARMC8, APEX1, AP5S1, ALS2, ST8SIA4, BAG2, TSLIG1, ZNF184, PHF5A, SPATA6L, MED24, MEIG1, POLR2K, ATP6V1H, RPL21, TCF12, HADHA, GPX4, UBE2Q2, P3H1, PSMD12, LRRK1, PAPOLG, CENATAC, GBF1, RAB5IF, NEU1, PIK3CA, PELI1, MCTP2, DDAH2, TSKU, TM2D1, FLI1, EXOSC10, CENPX, TGDS, RFX7, PRKCQ, WASF1, BORCS8-MEF2B, VIRMA, MED7, U2AF1L4, FZD2, CCDC163, ZKSCAN8, PET100, TLCD1, PDSS2, C11orf65, SAP130, QRICH1, STK36, FLAD1, GSK3B, ATP6V1A, BCCIP, TMEM69, CILK1, ZNF426, THRAP3, AQR, MAD2L1BP, MRPL11, CBL, NSUN6, POC1A, STK3, NDUFC1, ZFAND6, TDG, EIF3K, TSLIG3B, ZNF789, LAPTM4A, POLR1A, EED, MBOAT2, DCUN1D5, ATP5PO, NIPA2, EDEM2, SLC2A3, TMEM106A, WDR12, MTDH, BRWD1, SLC30A6, DYNC2H1, TMEM50A, ZHX1-C8orf76, ISL2, ZNF460, TAPBPL, ATG4C, RBM39, ZNF548, MMUT, PPM1D, BRPF1, ACOT8, NAA16, MED17, CDC27, ACTL6A, USP3, BUB1B, LRRC34, PPP2R5D, TMEM64, ASXL1, PBX2, RSBN1, CSTB, PPP4R3B, UBXN11, KIAA1586, FANCE, ZNF507, HIGD2B, ACADM, SIRT2, B3GALNT2, ANKS1A, FAM162A, ZNF230, SNRK, PROSER1, SCAND1, UROD, CLIC1, CNPY4, TMEM14A, POFUT3, RNF139, IKZF1, ZNF597, AFTPH, CDC20, ERMARD, KMT2A, TTC31, PIN1, NFYA, PPM1L, TOP1, RAB30, TMEM217, RPUSD2, DDX10, IRGQ, SARS2, LRRC57, PDGFC, CD69, NFKB2, ZSCAN12, ERBB2, ZPR1, IGF2BP1, ZNF808, KIF20A, ZMYM6, RBM12, INTS13, FAM219B, AHSA1, HSPA13, ADAM10, MRPL2, COX6B1, PSMC6, FANCI, HOXB4, SRPK1, PKNOX1, CEP19, MRPL53, ISG15, ANK1, TCP1, PAFAH1B2, SMIM14, RRS1, MEIS1, RDX, HINFP, SSX2IP, WBP1, ALKBH7, UBR2, DSN1, CUTA, MED25, KAT6A, RNF8, NCAPD2, ARID5B, ZNF638, DLG1, ZNF639, ZDHHC21, PPP1R2, GLMN, DOCK5, VPS54, COPS7B, LYPD3, KCNK6, MRPS23, PPIL4, CCDC15, GPATCH11, ALKBH6, NSMCE3, GPATCH3, TMEM97, MOCS3, RNF181, ERBIN, BTN2A2, GABPA, CCDC87, ZNF549, NRIP1, USF3, SKA3, COA4, IFT57, ZNF569, PPP3R1, CFAP68, RNFT1, SLC27A2, ZBTB22, ZNF816-ZNF321P, EMC1, FOXO3, MAP2K1, UFC1, NAA50, RABGGTB, SUOX, RPL41, CHAC2, TRIM25, KDM2A, CMPK1, RPL10A, ZNF175, TMPO, H2BC12, NDUFAF3, MSL2, MBNL2, COPS5, ALKBH8, PPP1R11, C20orf96, CSNK2B, TTC23, NEMF, ANKRD34A, TOP2A, SLX9, ARL17A, NFXL1, USP48, HIGD1A, HEMK2, CCDC77, NUDT3, IBTK, RPL7, TACC3, FZD6, RABEPK, MRPL57, ZNF512, KPNA6, PCNP, ZWILCH, SAP30, NRGN, PARP4, FDPS, DNAJC19, COX11, RIDA, THAP11, BMPR1A, PCNT, DSE, POLD4, AKR1A1, KIF3C, CWF19L2, POLQ, NKIRAS2, TGIF2, ZNF560, DDX56, NUS1, UBE4A, FYTTD1, PRMT2, WHAMM, PLEKHF2, EYA3, SLC25A32, ATP2C1, POP5, ESAM, SPRED1, METTL2A, MEN1, KDM2B, GOLGB1, SLC36A4, WNK1, SKA2, TRDMT1, ZFC3H1, FUZ, ANKRD40, EIF3H, CSTF1, AAR2, PIGP, MYCBP, MGAT2, RBM14-RBM4, ARHGAP11B, CD274, ZNF256, VPS13B, RIGI, KDM4A, MRPS28, DPAGT1, DNTTIP2, CWC15, OTUD6B, MTIF3, RPS18, CHRNA5, ACTR6, ZNF565
